Paper: PMC12063660
Source: Rummagene, which extracts columns of genes from supplementary tables. Genes are given as human symbols even where the study used another organism, and not in the table's order.

Column: sciadv.adn2528_sm.pdf-2-Unnamed_2
Genes (5): GAPDH OPA1 PINK1 RPS6KB2 TRIM28

Column: sciadv.adn2528_sm.pdf-2-Unnamed_7
Genes (5): ALPK2 BCR BRD3 BRDT TRPM6

Column: sciadv.adn2528_sm.pdf-7-UT
Genes (8): BCKDK HSPB8 PDK1 PDK2 PDK3 PINK1 RPS6KB2 WHR1

Column: sciadv.adn2528_sm.pdf-7-UT_1
Genes (7): ADCK1 ADCK2 COQ8A COQ8B PINK1 RPS6KL1 RSKR

Column: sciadv.adn2528_sm.pdf-7-UT_2
Genes (5): CIT FBXW7 GRK4 PINK1 SPG21

Column: sciadv.adn2528_sm.pdf-10-Unnamed_1
Genes (5): DAPK1 DAPK2 DAPK3 STK17A STK17B

Column: sciadv.adn2528_sm.pdf-10-Unnamed_2
Genes (5): ATM ATR PDK4 PRKDC TRPM7

Column: sciadv.adn2528_sm.pdf-10-Unnamed_3
Genes (5): EEF2K PKN1 PKN2 PRKG2 RPS6KA4

Column: sciadv.adn2528_sm.pdf-10-Unnamed_4
Genes (5): GRK1 GRK5 GRK6 GRK7 PDPK1

Column: sciadv.adn2528_sm.pdf-10-Unnamed_5
Genes (5): ANKK1 CDC7 KSR2 RIPK3 RIPK4

Column: sciadv.adn2528_sm.pdf-10-Unnamed_6
Genes (5): MYO3A NRK STK39 STRADA STRADB

Column: sciadv.adn2528_sm.pdf-16-MOCK_NT
Genes (5): GRK2 PINK1 SIK1 SIK2 SIK3

Column: sciadv.adn2528_sm.pdf-16-MOCKMOCK
Genes (5): PINK1 PRKCE PRKCH PRKCI PRKCQ

Column: sciadv.adn2528_sm.pdf-18-PINK1
Genes (5): ILK KSR1 MAP3K13 MAP3K21 PINK1

Column: sciadv.adn2528_sm.pdf-22-Unnamed_1
Genes (5): EIF2AK2 EIF2AK3 PLK1 PLK2 PLK3

Column: sciadv.adn2528_sm.pdf-22-Unnamed_4
Genes (5): CILK1 MAK MAPK3 MOK SRPK1

Column: sciadv.adn2528_sm.pdf-29-MAPK9
Genes (5): MAPK10 MAPK11 MAPK13 MAPK14 NLK

Column: sciadv.adn2528_sm.pdf-29-DYRK1A
Genes (5): DYRK1B DYRK2 DYRK3 DYRK4 GSK3B

Column: sciadv.adn2528_sm.pdf-32-Unnamed_3
Genes (5): MAP2K2 MAP4K1 MAP4K4 MAP4K5 TNIK

Column: sciadv.adn2528_sm.pdf-32-NT
Genes (5): TLK1 TLK2 TTK ULK1 ULK2

Column: sciadv.adn2528_sm.pdf-33-NT
Genes (6): ACVR1 ACVR1B ACVR2A ACVRL1 BMPR1B TGFBR1

Column: sciadv.adn2528_sm.pdf-33-NT_1
Genes (6): IRAK1 IRAK2 LIMK1 LRRK2 MAP2K6 TESK1

Column: sciadv.adn2528_sm.pdf-33-NT_2
Genes (5): MYO3B PAK1 PAK2 PAK3 STK4

Column: sciadv.adn2528_sm.pdf-33-NT_3
Genes (7): MAP2K1 MAP3K1 WEE1 WEE2 WNK1 WNK2 WNK3

Column: sciadv.adn2528_sm.pdf-38-Unnamed_1
Genes (8): ATF4 EIF2AK1 EIF2AK2 EIF2AK3 EIF2AK4 GAPDH OPA1 PINK1

Column: sciadv.adn2528_sm.pdf-39-Unnamed_1
Genes (7): ATF4 EIF2AK1 EIF2AK2 EIF2AK4 GAPDH OPA1 PINK1

Column: sciadv.adn2528_sm.pdf-39-EIF2AK1
Genes (6): ATF4 EIF2AK1 EIF2AK2 EIF2AK4 GAPDH OPA1

Column: sciadv.adn2528_sm.pdf-43-Unnamed_1; sciadv.adn2528_sm.pdf-43-Unnamed_2
Genes (5): ATF4 EIF2AK1 GAPDH OPA1 PINK1
